Paper: PMC13607449
Source: Rummagene, which extracts columns of genes from supplementary tables. Genes are given as human symbols even where the study used another organism, and not in the table's order.

Column: v1.xml-Table_3-1_h
Genes (5): ABL1, CREBBP, DCAF1, H2BC11, NOP56

Column: v1.xml-Table_3-6_h
Genes (6): ABL1, CDK1, MRTO4, NOP56, UBE2D1, WDR4

Column: v1.xml-Table_3-12_h
Genes (5): CDC6, EXO1, MYC, PKMYT1, RRM2
